Source: Rummagene, which extracts columns of genes from supplementary tables. Genes are given as human symbols even where the study used another organism, and not in the table's order.

Genes (10): RPS19 RPS18 RPS15 RPS20 RPS21 RPS16 RPS24 RPS13 RPS17 RPS23
Column: ao5c01679_si_001.pdf-1-S12

Genes (5): RPS28 RPS29 RPS27 RPS26 FAU
Column: ao5c01679_si_001.pdf-10-S25

Paper: PMC12368634
